Paper: PMC7072578
Gene lists read by software from the paper's tables and supplementary files (Rummagene). Names were converted to human gene symbols, whatever the organism studied; row order is not kept.

Column: cancers-12-00485.nxml--Gene
Caption: peptides met the criteria of 13–25 amino acid length as MHC-II bound peptides [24] (**Table 4**)  MHC-II bound peptides from OVCAR8 cell lineABI2ACADVLACTN4AGGF1AGR2ALYREFAMTB2MBLVRBCALRCALUCANXCD74CHID1CLPTM1LDOCK5DPYSL2DUTERAP2ERLEC1ERP29FUBP1GALNT3GDE1GGCXGLG1GSTP1HSP90B1HSPA5HSPG2HYOU1KCT2KRT8LGALS3BPLMAN1MIA3MVB12ANCEH1P4HBPDIA3PGDPGK1PLOD1POU2F1PPIBPRKCSHRBM38RPN1SEC24DSH3RF2SLIT1TAPBPTPP1TVP23CTXNDC12TXNDC5
Genes (56): GALNT3, FUBP1, GLG1, MIA3, B2M, SH3RF2, CALR, RBM38, KRT8, DPYSL2, ALYREF, SEC24D, ERP29, LMAN1, AMT, DOCK5, POU2F1, ABI2, ACADVL, HYOU1, GDE1, NCEH1, GSTP1, TXNDC5, TXNDC12, TPP1, PRKCSH, CD74, CHID1, HSPG2, MVB12A, GGCX, TVP23C, SLIT1, PLOD1, ERLEC1, RPN1, HSP90B1, AGGF1, CALU, DUT, CANX, PPIB, AGR2, BLVRB, TAPBP, CLPTM1L, C5orf15, PGK1, P4HB, ACTN4, ERAP2, HSPA5, PDIA3, PGD, LGALS3BP
